Source: Rummagene, which extracts columns of genes from supplementary tables. Genes are given as human symbols even where the study used another organism, and not in the table's order.

Genes (46): MLH1 PTPN13 IL7R AXL APC KDR RICTOR TP53 VEGFA ATM MUTYH BRCA1 DOT1L FANCM DPYD BRCA2 ERBB3 IRF2 SPRED1 GATA6 CDK12 MYC RPTOR EPHA3 MYBL1 ARID1A SMO KRAS GATA3 FGFR2 TERT MYCN STAG2 PREX2 LRP1B KMT2A FGFR3 RARA FAT1 ARID2 AMER1 FLT3 U2AF1 ARID1B BRD4 ERBB2
Column: Table_2.xlsx-Sheet1-Gene
Caption: the bile supernatant that was absent in the tumor tissue ( Figure 5B , **Table S2**)  Click here for additional data file

Genes (63): EXT1 BUB1B PKHD1 IFNB1 GATA2 THADA JAK1 LMO1 FLT4 PTK2 MTOR ESR1 MYH9 GSTP1 STK11 NFE2L2 SMAD2 AURKA SMO MAP2K4 DUSP2 TYMS MGMT RELN IGF2 FANCD2 TPMT HNF1A GNAS TNFRSF19 SDHA RAD50 CDK10 CUX1 TEK FANCM CEP57 RPTOR ARAF NPM1 RAF1 EPHA2 AKT3 ASXL1 FGFR3 SETD2 CRKL MDM4 PRKCI BRCA1 CYP3A5 PPP2R1A CDKN1B CYP2A7 XRCC1 SPRY4 WAS DICER1 NTRK2 POLD1 ERBB4 CCNE1 PHOX2B
Column: Table_1.docx-0-ABCB1_MDR1
Caption: DNA Technologies covering 425 predefined cancer-related genes was used to perform hybridization capture ( **Table S1**)  Click here for additional data file

Genes (67): SRC LRP1B SDHB FANCE BRCA2 PARP1 XRCC2 BAK1 NFKBIA HNF1B FAT1 EXT2 ATF1 NQO1 MAP3K1 CDKN1C CYP2B6 SOCS1 U2AF1 FOXA1 SMAD3 BCR ETV1 ARID1A CHD4 RRM1 TMEM127 PTPN11 SF3B1 PRKDC MPL RET PLAG1 POLD3 PIK3C3 MECOM GSTT1 AURKB ALDH2 FGFR4 IFNE MITF GATA3 TNFSF11 RAD51 DLL3 RARA ERCC1 CSF1R PDE11A EGFR MUTYH KMT2B GRIN2A NAT1 JAK2 NTRK3 KEAP1 IKBKE STMN1 CYSLTR2 CDK12 TEKT4 PRDM1 CXCR4 EPHA3 TSC1
Column: Table_1.docx-0-ABCC2_MRP2
Caption: DNA Technologies covering 425 predefined cancer-related genes was used to perform hybridization capture ( **Table S1**)  Click here for additional data file

Genes (68): PREX2 CHD8 ETV4 ERCC2 SMAD4 CTCF EIF1AX MLH1 CDKN2A HDAC2 DNMT3A FANCF TMPRSS2 UGT1A1 CYLD IKZF1 PDGFRA EPHA5 CD74 KIF1B RUNX1 PTPN13 DAXX CDK4 ALK AXIN2 TOP1 CASP8 BIRC3 GATA4 ARID1B SOS1 RAD51B SDHC EZH2 JAK3 IFNG FBXW7 FH POLE BAP1 KMT2C HRAS NUTM1 MED12 BRD4 GRM3 SGK1 RHOA NRAS NKX2-1 PRSS1 WRN MYC MAP3K4 SUFU ATIC NBN YAP1 LYN RARG PLCB4 PIK3CA FOXL2 PARP2 CYP2C19 TSC2 SRSF2
Column: Table_1.docx-0-ADH1B
Caption: DNA Technologies covering 425 predefined cancer-related genes was used to perform hybridization capture ( **Table S1**)  Click here for additional data file

Genes (66): JARID2 ARID2 BARD1 PIK3CD RICTOR DDR2 TSHR VAMP2 ZNF217 CDA CHEK1 CYP2C9 PAK3 PRF1 TNFAIP3 FLCN KIT NRG1 NOTCH1 PDGFRB PRSS3 RAD51C LZTR1 SMAD7 FGF19 BLM PAX5 IFNGR1 FANCG RASGEF1A SOX2 CDKN2B ETV5 GRM8 HDAC9 CTLA4 MEF2B SRY SKP2 FOXP1 ERCC3 DOT1L CYP19A1 ATM AXL EZR MAX PLK1 CBL TOP2A TERT SDHD WT1 MLH3 CDK6 EP300 RUNX1T1 TACC3 IL7R QKI POLH NCOR1 GATA6 MSH2 IDH1 BRIP1
Column: Table_1.docx-0-AIP
Caption: DNA Technologies covering 425 predefined cancer-related genes was used to perform hybridization capture ( **Table S1**)  Click here for additional data file

Genes (66): TAP1 PALB2 MYCN CTNNB1 MLLT1 POT1 GNA11 B2M RNF43 ETV6 KRAS DENND1A ATR GSTM1 CDC73 INPP4B TET2 FANCI TTF1 SBDS KITLG DPYD EPAS1 CDK8 ZNF703 FRG1 PRKACA CBLB PIK3R1 ARID5B FGFR1 CYP2A13 RAD51D STAG2 APC PTCH1 NF1 MCL1 CDKN2C VEGFA NOTCH2 SPOP BMPR1A PMS1 TP53 MSH6 HGF BTG2 JUN ERCC4 RAC1 CYP2D6 NSD1 BAX IDH2 RB1 XPA TNFRSF11A FANCA SMARCA4 PBRM1 SLC34A2 CHEK2 PDK1 MEN1 IFNGR2
Column: Table_1.docx-0-AKT1
Caption: DNA Technologies covering 425 predefined cancer-related genes was used to perform hybridization capture ( **Table S1**)  Click here for additional data file

Genes (66): NF2 ROS1 STAT3 ERBB3 KLLN SMARCB1 CCND1 MTHFR BTK RAC3 AR VHL NOTCH3 BRAF IFNA6 IGF1R CEBPA FLT3 SETBP1 BAD TUBB3 CUL3 PRKAR1A BCL2 RECQL4 DHFR CDH1 CYP2A6 EPCAM PTEN HLA-A EWSR1 ATRX MYD88 TNFRSF14 MET GNAQ FGFR2 PMS2 SLC3A2 LHCGR RAD54L CDKN1A PALLD CREBBP ASCL4 SPRED1 FANCL GSTM4 PGR PIK3R2 MLLT3 TGFBR2 SDC4 FANCC XPC TAP2 GATA1 PPARD TP63 ERCC5 KDM5A CYP3A4 NTRK1 MDM2 IRF2
Column: Table_1.docx-0-AKT2
Caption: DNA Technologies covering 425 predefined cancer-related genes was used to perform hybridization capture ( **Table S1**)  Click here for additional data file

Paper: PMC9459008
